Gene lists read by software from the paper's tables and supplementary files (Rummagene). Names were converted to human gene symbols, whatever the organism studied; row order is not kept.

Genes (6): MMP2 TIMP4 TIMP2 MMP3 TIMP1 MMP9
Column: 1471-2415-13-69.nxml--Unnamed_0
Caption: 168 white participants (56% men, mean ± SD age: 75 ± 7.6 years, range: **3**)  Levels of total free (proform/active), active matrix metalloproteinases and tissue inhibitor metalloproteinases in aqueous humorMMP2MMP3MMP9TIMP1TIMP2TIMP4Active MMP2Active MMP3Act/tot. MMP2Act/tot. MMP3

Paper: PMC3828421
